Paper: PMC10875281 (part 1 of 2)
Source: Rummagene, which extracts columns of genes from supplementary tables. Genes are given as human symbols even where the study used another organism, and not in the table's order.

Column: cbm-21-083-s002.xlsx-Sheet1-Table_S1_Information_of_400_epigenetic_regulators
Genes (399): MSANTD4 CHD1 ATAD2B TDRD15 KDM3A CBX5 TRIM24 SIRT2 PRDM11 DYSF HLA-A MBTD1 DMTF1 PSIP1 MTF2 RCOR2 BRD9 PYGO1 BRD10 PHF1 CHD6 KDM5C SETDB2 TET2 ALKBH1 BRD7 TCF19 EHMT2 CDY2B CRAMP1 NSD1 PWWP2B PHF6 PHF14 KDM1A SETD1A AKAP1 TDRD3 SP140 PHF19 MTA3 ARID4A CECR2 ATRX L3MBTL3 ATAD2 RIOX2 MIER3 ZNF541 BAZ2A TDRD5 TERF2 KDM4E TAF1L HDGFL1 SMYD1 TDG SERPINA3 PHF12 BRD2 KDM5D TACC2 JADE3 PBRM1 SIRT6 SMARCC2 BRPF3 ATAT1 SETD6 MSL3 RAI1 HDAC5 CDYL ALKBH5 CHD4 MLLT6 EZH2 PHF10 CBX3 SFMBT2 NCOA2 EP400 MARCHF5 SETMAR RAG2 KDM5A KAT5 TRERF1 SETD1B SP100 YEATS2 BAZ2B SFMBT1 HDAC9 KDM6B PRDM13 KAT8 MEAF6 KMT2C SMARCC1 MYH2 PRDM15 PRMT2 ARID4B INTS12 CDYL2 YEATS4 IDH1 PHF20 MYB CBX1 PRDM2 ZNHIT1 SCML2 HDAC6 SNAPC4 KAT6B TAF3 BRPF1 PRMT3 SETD7 MECOM CHD2 HDAC10 DNMT3B HDAC7 SMYD5 RBBP4 KMT5A NSD3 MLLT1 CAMKMT HDAC4 KDM1B SETD5 BAZ1A ING5 PRDM5 TRIM28 PRMT8 RNF17 DPF2 TRRAP KMT2E UTY MSANTD2 APOBEC1 NDEL1 KDM2B SMARCA4 TDRD7 PHF21A ASH1L BDP1 HDGFL2 ZGPAT TDRD1 DMAP1 CHD8 MBD2 RCOR3 NCOA3 EZH1 PRDM1 ZMYND8 TADA2A PRDM9 ING1 FTO L3MBTL1 BRD1 PRDM16 ACTL6A HJURP MYPOP ZCWPW1 RIOX1 PRMT6 MBD1 JADE1 CBX8 DR1 ASXL2 DPF1 L3MBTL2 EHMT1 MORF4L1 DNMT3A KDM4A ZZZ3 RNF43 EP300 MIER2 CDY1B KDM5B EPC1 LBR GLYR1 KDM8 SUV39H2 SETD4 SMARCA5 UHRF1 CDC34 IDH2 PRDM7 SP110 PHF20L1 SGF29 KAT2B KAT7 DNMT1 MPHOSPH8 TET1 SCMH1 CBX7 PRDM14 CHD5 PRDM6 TRIM33 DNAJC1 NCOR2 BRWD1 CBX6 SIRT7 SMN2 MSANTD3 PCNA MBD5 SETD3 FMR1 TDRKH HDAC2 PHRF1 SMYD3 CHD7 HDAC11 PYGO2 BRD3 METTL3 DNAJC2 PRDM10 BRDT PHF13 JARID2 TADA3 MLLT10 RUVBL1 CDY2A KAT2A MSANTD1 AICDA KMT2B HDGF ING2 KAT6A TP53BP1 L3MBTL4 TTF1 SIRT4 MBIP SP140L HDAC1 ASXL3 DPF3 CARM1 ORC1 FXR1 PHF21B GATAD2B KDM4C PHF11 SIRT5 PHF7 PRDM8 KDM4D MYBL1 MIDEAS EPC2 TAF9 MTA2 SETDB1 SIRT3 MGMT ELP3 HAT1 KDM4B MSH6 RPH3A SMARCA1 PHIP NCOA1 MYBL2 MBD3 SHPRH TCF20 TRIM37 MTA1 DOT1L SPIN1 PHF8 CXXC1 SMN1 MIS18BP1 TET3 PHF5A SMNDC1 TADA2B STK31 CREBBP DIDO1 TRDMT1 ITIH4 ZSCAN20 MYSM1 BRWD3 KMT2A RSF1 ZKSCAN2 FXR2 SMYD4 ALKBH3 TDRD6 JADE2 RBBP7 ZCWPW2 ZMYND11 NSD2 ASF1B PHF23 SMARCA2 KDM2A BAZ1B SMYD2 MBD4 KDM3B HDGFL3 G2E3 TERF1 CDY1 WDR5 CBX2 TDRD10 HDAC3 RCOR1 UBR7 RUVBL2 AIRE SETD2 JMJD1C CHD3 KMT5B SND1 MECP2 TDRD9 PRMT1 YTHDF2 MLLT3 SRCAP HDAC8 PHF3 MIER1 DNMT3L ING4 SIRT1 PHF2 RERE ING3 TACC1 TDRD12 UHRF2 BPTF CBX4 METTL14 ASXL1 TERB1 NCOR1 PRDM4 TAF1 BRD4 BACC1 MORF4L2 KMT2D SUV39H1 PRMT5 GATAD2A BAHD1 KMT5C CHD9 TRIM66 GON4L CLOCK KDM6A KDM7A PRMT7 GTF3C4 PRDM12 CDC5L BRD8

Column: cbm-21-083-s002.xlsx-Sheet1-Unnamed_4
Genes (93): SERPINA3 RAI1 MSANTD4 GON4L ALKBH5 ING2 PWWP2B SMYD5 TDRD9 ASXL3 MEAF6 CHD8 SMARCA4 PHF20 EP400 HDAC1 UBR7 ARID4A SETDB2 DNMT1 ORC1 DYSF TADA2A KDM2B TRIM66 RERE MIER2 HDAC7 HDGFL1 PRMT2 TET2 KDM6A KDM6B TRERF1 RCOR1 AIRE ZKSCAN2 MSANTD2 CDY2A PHF21B NSD1 ALKBH1 TET1 TADA3 TRIM37 SETD3 RSF1 TERF1 MSANTD1 CREBBP ITIH4 FXR2 ATAT1 PRDM1 PSIP1 DPF2 PRMT1 CHD7 BPTF MTA2 TAF9 SUV39H1 ARID4B PRDM9 MSH6 KDM2A MYH2 ZMYND8 DNAJC2 JARID2 CAMKMT SMARCA2 INTS12 SIRT2 ZNHIT1 G2E3 PRMT6 KDM4D RNF17 AKAP1 PHRF1 KDM4B MSANTD3 MIS18BP1 KDM5B JMJD1C ZGPAT KDM4C CBX2 TERF2 TRIM24 WDR11 HDAC4

Column: cbm-21-083-s002.xlsx-Sheet1-Unnamed_12
Genes (366): ZNF541 SMYD2 JARID2 PRMT5 SMYD5 CBX1 TDRD10 PRDM1 PRMT2 PHF20 TDRD7 TCF19 SETD6 GATAD2B CDYL2 BAHD1 DNMT3B BRWD1 BRD1 WDR5 MGMT BRD3 PRDM8 SIRT4 SMARCC2 MYPOP SIRT3 SETD4 PHF6 MLLT1 TAF1 TRERF1 PHF5A NDEL1 MTA1 NSD1 ING4 SP100 PRMT3 MSANTD1 TAF1L UBR7 METTL3 STK31 KDM4B SETD7 NCOR1 SCMH1 ATRX SGF29 BRD10 PRDM9 GATAD2A TDRD9 ASXL2 INTS12 PHRF1 SMARCA1 SRCAP DPF2 PHF1 PHF8 TET2 KDM3B SUV39H1 TADA2A ARID4B SETD1A SMYD1 PHF19 SMN2 SETD5 HDGFL1 HDAC11 SIRT7 RUVBL2 TDRD1 TP53BP1 PRDM6 MSANTD4 PRDM15 SP110 CBX7 PRMT6 MBD5 BRPF3 ING1 EPC2 PRDM13 KDM2B MBD4 MYBL1 ARID4A CHD4 PWWP2B ZKSCAN2 TRIM66 HDGF ZSCAN20 PRDM12 TRRAP HDAC1 MBTD1 CHD6 KMT5A MLLT10 PWWP3A EHMT1 BRDT ALKBH5 TDRD12 YEATS4 TRIM24 SMARCC1 SHPRH FTO KMT5C BAZ1B MBD1 PRMT8 UHRF1 EZH2 TET3 G2E3 MYSM1 EZH1 LBR KDM4A PHF3 MSH6 BRD9 MIDEAS MSANTD3 ZMYND8 GLYR1 ZGPAT BAZ1A PHF23 TDRD5 UHRF2 CHD5 ASF1B MTA2 ALKBH3 PRDM11 HDAC7 HDAC9 AKAP1 KDM1B BAZ2A MORF4L1 SETMAR DNAJC1 SETD1B NSD2 PYGO2 SETD3 EP300 RSF1 ASXL3 MPHOSPH8 TERF2 BRWD3 ATAD2B ZMYND11 TDRD3 ZNHIT1 TDRD15 PRDM16 SMNDC1 EHMT2 ZZZ3 HDAC6 PHF21A SP140L CHD9 MEAF6 HLA-A MIS18BP1 TCF20 ZCWPW1 PBRM1 SMARCA5 KDM6A BRPF1 CHD8 MYH2 MBD3 FXR2 SIRT1 DPF1 ING5 L3MBTL2 HJURP DMTF1 YEATS2 PHF2 ING3 TRIM37 SETDB1 TAF3 SFMBT2 L3MBTL3 PHF13 HDAC4 TRIM28 MBIP CRAMP1 DNMT1 KDM1A BRD7 PHF12 BDP1 TACC1 TERB1 SMARCA4 RAG2 MYBL2 FXR1 APOBEC1 RAI1 DPF3 TDG HDAC3 CDYL TRIM33 CDC34 DIDO1 KDM3A ZCWPW2 MSANTD2 RUVBL1 HAT1 BRD2 CECR2 TDRD6 NCOR2 SETD2 SP140 ELP3 PHF14 CREBBP SND1 KAT14 CBX4 PRDM4 L3MBTL4 PYGO1 NCOA1 ING2 RCOR1 ALKBH1 HDAC2 SIRT6 TACC2 SPIN1 BAZ2B NCOA3 PSIP1 CBX6 PHF20L1 DYSF RBBP4 ASH1L ORC1 CHD3 METTL14 PRDM2 GTF3C4 SMYD3 MTF2 RCOR2 HDAC8 PHF11 ATAD2 MTA3 CBX8 SETDB2 MORF4L2 KDM5C MBD2 PHF21B CBX5 FMR1 ITIH4 RCOR3 NSD3 ATAT1 SIRT2 KDM4C HDAC10 AICDA CXXC1 TTF1 MLLT3 CLOCK MLLT6 EPC1 ACTL6A HDAC5 PHIP GON4L SNAPC4 DNMT3A AK6 NCOA2 EP400 SMARCA2 DOT1L PRDM10 RIOX2 TERF1 MYB PRDM7 DMAP1 SMYD4 TDRKH MIER3 RPH3A SUV39H2 KDM5B KDM5A CARM1 RBBP7 RERE DR1 CBX3 MECP2 KMT5B SFMBT1 DNAJC2 SIRT5 DNMT3L BRD8 CAMKMT TADA3 BRD4 PRDM5 PRMT1 IDH2 CHD1 YTHDF2 RNF17 PRDM14 CDC5L TET1 CBX2 MIER1 JMJD1C CHD7 PRMT7 RNF43 ASXL1 SCML2 MIER2 BPTF AIRE PHF10 PHF7 KDM2A KDM4D IDH1 SMN1 KDM6B PCNA TADA2B

Column: cbm-21-083-s003.xlsx-Sheet1-Unnamed_1
Genes (84): VEZT DLG5 LMO7 FARP2 TJP1 VCL JUP HGS AJAP1 CDH3 FLNB WASL DSC2 CTNNA1 ACTN1 ZYX ANAPC1 IQGAP1 NOTCH2 DOCK4 CSNK2A2 DSG4 PKP4 NME1 CDC42 AFDN RHOA ACTN2 PARD3 NECTIN4 NOTCH4 TLN2 DSC3 PPL CDC27 ARF6 DSC1 CDH2 ARVCF P2RX6 PKP1 NOTCH1 PKP2 MAPRE1 CTNND1 PERP SSX2IP WASF1 CDH5 DLL1 SORBS1 CSNK2A1 CDH1 TLN1 NECTIN2 DSG3 DSG1 RALA PLPP3 NOTCH3 CSNK2B FLNA PIK3CG DSP RAC1 BAIAP2 DNM1 MAPRE2 NECTIN1 CDH4 EXOC2 PNN ACTN4 CBLL1 ACTN3 NECTIN3 DSG2 WAS CTNNA2 CTNNB1 CTNNA3 CDSN DNM2 PKP3

Column: cbm-21-083-s003.xlsx-Sheet1-Unnamed_2
Genes (83): FOXC2 RETN CEBPB FGF1 PPARGC1A BMP7 VDR CDKN1A FASN PPARA ADIG JUN PPARG PRDM16 HES1 PPARGC1B MAPK14 SLC2A4 SIRT1 LIPE CEBPD LRP5 FGF10 KLF2 SREBF1 EGR2 TWIST1 SHH WNT10B AGT NRF1 ACACB SIRT2 IRS2 CREB1 DIO2 GATA3 CDK4 DLK1 WNT5B CEBPA NR1H3 NCOR2 SRC ANGPT2 TSC22D3 DDIT3 LPL LEP INSR RUNX1T1 WNT1 KLF15 BMP2 ADRB2 E2F1 FGF2 CFD BMP4 WNT5A ADIPOQ RXRA IRS1 SFRP5 FABP4 CDKN1B KLF3 UCP1 SIRT3 TCF7L2 LMNA NR0B2 KLF4 PPARD AXIN1 DKK1 SFRP1 RB1 WNT3A FOXO1 NCOA2 GATA2 CCND1

Column: cbm-21-083-s003.xlsx-Sheet1-Unnamed_3
Genes (84): TGFB1 AREG IL4R IL33R PTGDR2 RORC IL31 CCL24 ARG1 SIGLEC8 IFNGR2 KITLG MMP9 CCL17 IL5 TSLP CHIA TNFSF4 CSF2 IL17A SATB1 PPARG IL4 PDCD1 CPA3 IL18 CCR3 IL13RA1 CCL26 LTB4R MS4A2 EPX ICOS ADRB2 RNASE3 STAT6 CCL8 IL33 CCL2 MRC1 CD40LG IL13 CCL5 IL21 TNFRSF4 BCL6 IL12A IL12B IL2RA PMCH CCR8 CLCA1 MAF IL3RA CSF3R IL17RB CRLF2 IL13RA2 CCR4 CLC STAT5A RETNLB IL5RA IL9 PRG2 CCL11 ALOX5 ADAM33 FOXP3 TPSAB1 POSTN RNASE2 KIT CHI3L1 CCL22 IL10 CYSLTR1 CMA1 IL25 GATA3 FCER1A IL3 IFNG TBX21

Column: cbm-21-083-s003.xlsx-Sheet1-Unnamed_4
Genes (84): COL4A3 PDGFA TYMP SERPINF1 ID1 TIMP3 FGF1 S1PR1 PLG THBS2 ITGAV SPHK1 TIMP2 EGF CXCL8 TIMP1 ERBB2 ADGRB1 CNMD TIE1 NRP1 F3 EFNA1 VEGFD VEGFC EPHB4 TGFBR1 NRP2 PLAU MMP14 PGF ITGB3 CDH5 JAG1 CXCL5 SERPINE1 FLT1 PECAM1 KDR VEGFA CXCL6 ANPEP IFNA1 LEP HGF ANGPT2 TEK CCL2 CXCL1 FGF2 MMP2 ANG TNF THBS1 COL18A1 EDN1 NOS3 ANGPT1 PROK2 TGFB1 TGFA PTGS1 ANGPTL4 IFNG PF4 CCL11 ENG HIF1A IGF1 IL1B MDK CXCL10 VEGFB HPSE CXCL9 FGFR3 TGFB2 AKT1 FN1 MMP9 EFNB2 CCN2 IL6 NOTCH4

Column: cbm-21-083-s003.xlsx-Sheet1-Unnamed_5
Genes (84): IL6 FGFBP1 CXCL12 IFNA1 PROK1 TNNI2 MDK CXCL9 PDGFD PF4 CCL2 PRL RHOB CSF3 RUNX1 CD55 PDGFB TIMP3 PLG VEGFD AMOT SERPINF1 PPBP GRN COL4A3 EREG LEP TNF SERPINE1 ANGPT1 BMP2 CXCL2 FST IL10 FN1 HGF SPINK5 TGFB1 STAB1 GRP IL12A CHGA TYMP FGF2 CXCL8 CD59 AGGF1 FGF1 CXCL11 ADGRB1 SERPINC1 KLK3 TIE1 IFNG CXCL6 NPPB FOXO4 TIMP1 CXCL13 CXCL5 ANGPTL1 TGFA PTN VEGFA COL18A1 IL12B CXCL14 CCL15 FGF13 EDIL3 NPR1 CXCL10 TIMP2 ANGPT2 KITLG BTG1 ANG RNH1 CXCL3 PGF TNNI3 IL17F THBS1 IFNB1

Column: cbm-21-083-s003.xlsx-Sheet1-Unnamed_6
Genes (84): CIDEB LTBR NOD1 DIABLO CASP5 BAG1 CD27 FAS BNIP2 BFAR TP73 APAF1 IGF1R TP53 TRAF3 LTA DFFA TNFRSF1A BAK1 CRADD BAD CASP1 CD70 TNFSF8 BCL10 TNFRSF10B CD40 RIPK2 FASLG TNF TNFRSF10A BID MCL1 BCL2L11 CASP9 TRAF2 BIRC2 TNFRSF9 BCL2L2 BAG3 PYCARD NOL3 BRAF BCL2 ABL1 FADD BNIP3 DAPK1 CASP6 BAX TNFRSF25 BIRC6 TNFRSF1B BCL2L1 BIRC3 BIK TP53BP2 NAIP TRADD TNFRSF21 BCL2L10 TNFRSF11B CFLAR BNIP3L TNFSF10 XIAP IL10 AIFM1 CASP2 BIRC5 GADD45A CASP4 CD40LG CYCS BCL2A1 CASP3 AKT1 HRK CASP8 CIDEA NFKB1 CASP7 CASP14 CASP10

Column: cbm-21-083-s003.xlsx-Sheet1-Unnamed_7
Genes (84): PIK3C3 NFKB1 TGM2 BCL2L1 AKT1 LAMP1 ATG7 BECN1 ATG4D HTT FAS IFNG ATG4A TGFB1 SNCA ATG16L2 DRAM1 EIF4G1 GABARAP PRKAA1 MAP1LC3A IRGM MAPK14 PTEN GABARAPL1 DRAM2 ATG4C WIPI1 UVRAG HSP90AA1 ATG12 RAB24 EIF2AK3 ULK2 HDAC6 ULK1 MTOR APP PIK3CG RPS6KB1 ESR1 RGS19 TNF PIK3R4 MAP1LC3B RB1 CTSS ATG5 ATG9A NPC1 ATG16L1 TNFSF10 SQSTM1 CTSD BID BCL2 ATG4B HDAC1 MAPK8 TMEM74 INS ATG3 HGS HSPA8 TP53 CASP3 IGF1 ATG10 CTSB GABARAPL2 DAPK1 BNIP3 CASP8 BAK1 BAD CDKN2A AMBRA1 CDKN1B GAA CXCR4 ATG9B BAX CLN3 FADD

Column: cbm-21-083-s003.xlsx-Sheet1-Unnamed_8
Genes (84): GSTP1 MLH1 TFF3 MUC1 TP53 CDKN2A MYC NME1 KRT19 KRT5 APC IL6 AR HIC1 CST6 ADAM23 PYCARD MMP2 PTGS2 PRDM2 SLIT2 ESR2 CCND2 GRB7 CCND1 IGF1 MMP9 ESR1 RB1 BAD ID1 CDH13 SERPINE1 IGF1R PGR SLC39A6 EGFR MAPK8 CDKN1A BCL2 PLAU KRT18 NOTCH1 IGFBP3 FOXA1 CCNE1 MKI67 BRCA1 RASSF1 CDH1 MAPK1 SRC CCNA1 GLI1 ERBB2 TGFB1 BRCA2 AKT1 TP73 VEGFA SNAI2 NR3C1 JUN MGMT RARB CDKN1C XBP1 KRT8 CTSD EGF MAPK3 ATM CDK2 THBS1 PTEN SFRP1 CSF1 GATA3 BIRC5 SFN TWIST1 ABCB1 CTNNB1 ABCG2

Column: cbm-21-083-s003.xlsx-Sheet1-Unnamed_9
Genes (84): IGF1 IL4 IL17A VEGFA CSF2 CCR9 CCL28 EGF CXCL11 CCL21 CCL2 NFKB1 BCL2L1 TNFSF10 EGFR TLR3 CCR10 SPP1 CXCR5 CXCL1 CXCL12 AICDA CCR4 MYD88 IL13 IL12A CCR1 CXCL10 IL12B CXCR3 CCR7 GZMB HLA-B IL15 FASLG CXCL8 CCL5 IL1A CXCR2 MICB MYC CSF3 CCL18 NOS2 CSF1 ACKR3 TP53 BCL2 PDCD1 IFNG IL23A IL10 HLA-A TNF PTGS2 MIF HLA-C CXCL2 CTLA4 IDO1 IL1B IL6 CCR2 CCL4 KITLG TLR2 STAT1 STAT3 CCL22 CXCR4 TLR4 CD274 TGFB1 IRF1 GBP1 CXCL5 HIF1A CXCR1 GZMA FOXP3 CCL20 MICA IL2 CXCL9

Column: cbm-21-083-s003.xlsx-Sheet1-Unnamed_10
Genes (84): TNKS2 KRT14 TNKS LDHA TINF2 ETS2 FGF2 TBX2 CASP2 CASP7 NOL3 CASP9 MCM2 HMOX1 TEK CCND3 E2F4 IGFBP5 PGF CPT2 DKC1 ACLY SNAI3 BCL2L11 AURKA KDR SLC2A1 PPP1R15A ERCC3 FASLG SKP2 GSC XIAP SOX10 VEGFC SERPINF1 CDC20 TERF2IP ACSL4 EPO PINX1 PFKL DDIT3 CCL2 ERCC5 ANGPT2 SNAI1 STMN1 SNAI2 UQCRFS1 GADD45G BMI1 SERPINB2 ARNT COX5A G6PD OCLN MAP2K3 APAF1 GPD2 POLB IGFBP7 WEE1 CA9 MAPK14 CFLAR ATP5F1A TEP1 TERF1 CCND2 IGFBP3 CDH2 BIRC3 ADM SOD1 ANGPT1 FLT1 LPL DSP MKI67 LIG4 FOXC2 DDB2 MAP2K1

Column: cbm-21-083-s003.xlsx-Sheet1-Unnamed_11
Genes (84): CDC20 CDKN1B MAD2L2 MDM2 CDKN3 MNAT1 ABL1 MKI67 CDC25A CDK5RAP1 CHEK1 CUL1 RBL2 MAD2L1 CDK8 ANAPC2 MRE11 SERTAD1 RAD9A CDK6 RB1 WEE1 CCND1 MCM2 CCNB1 MCM5 BCCIP KPNA2 BRCA1 ATR CHEK2 CCNG1 E2F1 GADD45A CDK5R1 CCND2 CCNH KNTC1 CDKN2B CDKN1A RBBP8 CCNG2 CDK4 STMN1 CDK1 CDC25C CASP3 BRCA2 RBL1 CCNE1 AURKA CDKN2A CCNA2 CUL2 CDK7 SKP2 GTSE1 CCNB2 RAD51 MCM4 TP53 RAD17 CKS2 HUS1 CUL3 E2F4 CCND3 CCNC MCM3 BCL2 CCNF CDC34 CDC6 CDC16 NBN CKS1B RAD1 BIRC5 CCNT1 AURKB ATM CDK2 TFDP1 TFDP2

Column: cbm-21-083-s003.xlsx-Sheet1-Unnamed_12
Genes (83): SQSTM1 FOXI1 INS TP53 SNCA IRGM HTT RAB25 APP HSPBAP1 MCL1 PARP1 COMMD4 SPATA2 GADD45A TNFRSF11B ULK1 TNF IGF1R BCL2A1 RPS6KB1 ATG16L1 MAG TRAF2 CASP3 BECN1 CTSB FASLG MAP1LC3A DNAAF19 CTSS BCL2 BAX DPYSL4 ATP6V1G2 DEFB1 ATG7 ATG12 GALNT5 BCL2L1 JPH3 BMF DFFA BIRC3 AKT1 CASP9 FAS KCNIP1 ATG3 TNFRSF1A ATG5 DENND4A APAF1 CYLD ABL1 MACO1 TXNL4B PARP2 ESR1 PIK3C3 TNFRSF10A CASP2 CASP1 CD40 EIF5B CFLAR PVR GRB2 S100A7A GAA NOL3 CASP6 NFKB1 CASP7 BCL2L11 IGF1 IFNG C1orf159 XIAP CD40LG BIRC2 SYCP2 MAPK8

Column: cbm-21-083-s003.xlsx-Sheet1-Unnamed_13
Genes (84): F11R ITGAV NECTIN3 GJB1 NOTCH2 CLDN16 CLDN17 CDH2 NOTCH1 ITGB4 CLDN3 ITGA4 CLDN5 GJA4 DSC2 CLDN11 ITGA7 NOTCH3 TJP2 GJB3 CLDN12 NOTCH4 CLDN1 JAM2 DSG3 ITGAM CLDN7 OCLN DSG1 TJP1 CLDN4 NECTIN1 ITGB5 ESAM GJA3 ITGA2 DSP CLDN19 ICAM1 JAM3 ITGA8 GJB6 GJC2 ITGAL CAV1 GJB5 ITGA9 ICAM2 DSC3 DSG2 GJA5 GJB4 CLDN2 ITGA5 ITGA3 GJA8 ITGB1 JUP ITGA1 ITGB3 GJA1 CAV3 DSC1 DST CAV2 CDH1 CLDN8 DSG4 CLDN14 NECTIN2 CLDN10 CLDN18 ITGB2 CLDN9 ITGA6 PLEC GJC3 TJP3 GJB2 ITGB6 CLDN6 GJD2 CLDN15 DLL1

Column: cbm-21-083-s003.xlsx-Sheet1-Unnamed_14
Genes (84): RHO PAK1 PLD1 DPP4 MYH9 ARHGDIA BAIAP2 PTK2 SVIL TLN1 EZR WIPF1 WASF2 IGF1R MET MYH10 TGFB1 VEGFA PTK2B CAV1 PLCG1 EGF STAT3 CAPN2 IGF1 ITGB2 RAC2 PLAUR CFL1 MAPK1 LIMK1 PXN BCAR1 PAK4 CDC42 RASA1 ACTN3 PFN1 ACTR2 FAP WASF1 MSN AKT1 CAPN1 SH3PXD2A PIK3CA VCL PTPN1 MYL9 ARF6 ROCK1 ITGB1 CSF1 CTTN CRK VASP MMP14 ACTN1 PRKCA HGF MYLK PTEN ARHGEF7 TIMP2 VIM ITGB3 RHOB ITGA4 MMP2 FGF2 WASL RHOC ACTR3 RDX EGFR ILK MMP9 SRC RND3 RHOA ENAH RAC1 DIAPH1 ACTN4

Column: cbm-21-083-s003.xlsx-Sheet1-Unnamed_15
Genes (84): CMKLR1 IL4 CCL18 CXCL14 CCL14 XCL2 TNF CXCL5 CXCL3 CCR2 CCL28 GPR17 CCL3 CCL24 CCL16 CMTM3 CCL7 PPBP CXCR2 FPR1 CCL21 CMTM1 CCR7 CCR10 C5AR1 CCR3 CXCL1 CXCL2 IL16 CMTM2 CCL2 C5 CCL23 CCL15 CCL27 CCL5 CXCL10 SLIT2 CXCR5 CCL25 ACKR3 CXCR3 TYMP CCR1 CCL1 CCR4 CCL22 PF4V1 CXCR4 CXCL9 CCRL2 XCR1 ACKR2 CXCR1 CCL26 CCL20 CCL4 TLR4 CKLF CCL13 CCR6 CXCL11 ACKR4 TLR2 CCR8 CCL8 CCL11 CXCL12 CX3CL1 IL1B CXCL13 HIF1A CCL19 CXCL8 CXCL16 CCR9 CXCL6 CCL17 CXCR6 CCR5 CX3CR1 ACKR1 CMTM4 XCL1

Column: cbm-21-083-s003.xlsx-Sheet1-Unnamed_16
Genes (84): NODAL IL1B IFNG LIF CX3CL1 IL24 PPBP BMP6 CCL21 IL2 IL13 CXCL16 IL4 CCL17 IL21 CXCL11 MIF IL7 CCL1 IFNA2 IL5 IL18 CSF3 IL12A CCL8 LTA LTB CCL2 IL1RN BMP4 IL6 CCL22 C5 IL23A OSM CCL20 TNF CCL13 IL10 ADIPOQ IL17F CNTF IL12B CCL3 CXCL10 VEGFA CCL24 XCL1 CCL5 IL22 TNFSF10 CXCL12 TNFSF13B TGFB2 CXCL5 IL11 MSTN CXCL1 CCL19 TNFRSF11B CXCL13 SPP1 THPO IL3 GPI CD40LG CXCL9 BMP2 IL9 IL17A CCL7 IL15 IL1A CCL18 IL27 BMP7 FASLG IL16 CXCL8 CCL11 TNFSF11 CSF1 CXCL2 CSF2

Column: cbm-21-083-s003.xlsx-Sheet1-Unnamed_17
Genes (84): CD4 VCAM1 TAPBP CCR1 CCL7 HLA-A TLR2 FLT3LG HLA-DPA1 IL12A CD28 CCL11 IL12B CD2 IRF7 CCL5 FCGR1A FLT3 CCR2 CD40 ITGB2 TGFB1 CEBPA CLEC4C CDKN1A CD40LG HLA-DMA CXCL2 RELB FAS CXCL8 CD8A CD86 CCL3 IL6 RELA ICAM1 CCL13 ICAM2 TAP2 LYN NFKB1 TNFSF11 RAC1 CXCL10 CD74 IFNG FCER1A ITGAM CXCR1 CD80 CXCL1 CCL16 IL10 MIF TNF CSF1R CD209 PTPRC THBS1 CDC42 STAT3 LRP1 IL2 CSF2 TLR9 CCL19 FCER2 ERBB2 CD1B CD1C TLR1 CD1D IRF8 CXCL12 CD44 CD1A CCR3 TLR7 CCL2 CXCR4 CCR5 IL16 CCL8

Column: cbm-21-083-s003.xlsx-Sheet1-Unnamed_18
Genes (84): NSF PTPN1 G6PC1 VEGFA IRS2 IRS1 TRIB3 CTLA4 RAB4A HNF1B PPARG IL6 PPARA IFNG TNF PARP1 CEACAM1 SREBF1 MAPK8 PIK3C2B SNAP25 VAMP3 VAPA IL12B TNFRSF1A SLC2A4 GCK PPARGC1B ICAM1 ENPP1 STXBP1 HNF4A PRKCB INSR FOXC2 FOXG1 STXBP2 ADRB3 FOXP3 ME1 IDE IL4R CEBPA PPARGC1A NKX2-1 CD28 PIK3CD DUSP4 HMOX1 NEUROD1 AGT NRF1 ACE NFKB1 MAPK14 GLP1R PIK3R1 NOS3 GSK3B PRKAA1 GPD1 AKT2 AQP2 ABCC8 PDX1 INPPL1 PRKAG2 SNAP23 PYGL TGFB1 GCGR SELL IKBKB G6PD ACLY FBP1 IL10 STX4 IGFBP5 CCL5 RETN GCG CCR2 INS

Column: cbm-21-083-s003.xlsx-Sheet1-Unnamed_19
Genes (84): MPG FANCD2 CDC25A ERCC2 APEX1 MAPK12 MSH3 MLH3 EXO1 ERCC1 XRCC2 PNKP RAD9A RNF8 TP53 BAX CSNK2A2 RAD18 PPM1D REV1 MLH1 ATR BBC3 RPA1 NTHL1 CDKN1A TOPBP1 RAD51 CHEK1 RAD1 ATM MRE11 PARP1 TP53BP1 PRKDC CHEK2 FANCA LIG1 XRCC3 ATRIP MCPH1 XPC XRCC6 RNF168 NBN SMC1A BRIP1 RAD50 FANCG PMS1 RBBP8 DDB2 OGG1 TP73 SIRT1 CDK7 GADD45G BLM MBD4 UNG CRY1 ABL1 SUMO1 FEN1 DDB1 MSH2 BRCA1 CDC25C GADD45A DDIT3 XPA RAD51B PMS2 ATRX RAD21 RAD17 HUS1 CIB1 H2AX MDC1 PCNA PPP1R15A BARD1 XRCC1

Column: cbm-21-083-s003.xlsx-Sheet1-Unnamed_20
Genes (84): NTHL1 ATXN3 EXO1 MGMT RAD21 PARP3 BRCA1 SMUG1 ERCC6 DMC1 OGG1 MSH5 XPC PARP1 RPA3 XAB2 MMS19 DDB1 FEN1 RAD51D MSH2 RAD52 ERCC8 RAD51C ERCC3 XRCC3 CCNH LIG3 LIG1 TDG RAD23B NEIL1 TREX1 XRCC6 XRCC4 RAD51 LIG4 PMS1 CCNO RAD54L XRCC2 APEX1 TOP3A ERCC1 PMS2 BRIP1 PRKDC MSH4 POLB ATR POLD3 MLH3 NEIL3 ERCC4 RPA1 BRCA2 XRCC5 APEX2 XRCC1 ATP23 POLL MSH6 RFC1 CDK7 TOP3B MRE11 PNKP DDB2 RAD23A SLK MSH3 ERCC2 RAD51B PARP2 RAD18 RAD50 UNG XPA MLH1 ERCC5 MPG NEIL2 ATM MUTYH

Column: cbm-21-083-s003.xlsx-Sheet1-Unnamed_21
Genes (84): DSC2 TGFB2 FN1 GSC TMEFF1 RAC1 MMP9 ZEB2 TSPAN13 ILK NODAL IL1RN SERPINE1 ITGAV F11R WNT11 TFPI2 ESR1 AKT1 VPS13A IGFBP4 BMP2 CDH1 COL3A1 MST1R GEMIN2 SPP1 CTNNB1 NUDT13 ITGA5 JAG1 TGFB3 DESI1 MSN WNT5A OCLN PTK2 RGS2 BMP7 PLEK2 CALD1 GSK3B TMEM132A DSP TCF4 TGFB1 VIM TCF3 MAP1B SNAI2 ITGB1 ZEB1 KRT19 PDGFRB ERBB3 FGFBP1 WNT5B GNG11 SNAI3 SOX10 FZD7 KRT7 KRT14 STEAP1 EGFR PTP4A1 TIMP1 SNAI1 TWIST1 CAV2 BMP1 MMP3 FOXC2 AHNAK CDH2 MMP2 CAMK2N1 VCAN SPARC STAT3 SMAD2 COL1A2 COL5A2 NOTCH1

Column: cbm-21-083-s003.xlsx-Sheet1-Unnamed_22
Genes (84): COL16A1 LAMA3 MMP7 CDH1 ITGA1 ITGB3 SGCE ITGA8 ADAMTS13 COL4A2 CD44 ITGAV COL14A1 THBS1 ITGA4 ADAMTS8 THBS3 ITGB5 VCAN NCAM1 ANOS1 ITGA7 HAS1 CTNNB1 MMP2 CTNND2 ADAMTS1 SPP1 MMP9 VTN TIMP3 LAMB1 TIMP2 ECM1 CTNND1 SPARC COL5A1 CTNNA1 CNTN1 ITGB2 ITGAL MMP8 ITGA2 TIMP1 ITGB4 ITGB1 COL11A1 COL1A1 SELP COL6A1 MMP15 CLEC3B PECAM1 ITGA6 MMP12 THBS2 ITGA3 LAMA1 MMP3 ITGAM MMP14 SELL COL7A1 CCN2 MMP10 ICAM1 COL12A1 VCAM1 MMP1 ITGA5 TGFBI LAMB3 LAMC1 LAMA2 FN1 COL15A1 MMP16 SPG7 COL8A1 MMP13 TNC COL6A2 MMP11 SELE

Column: cbm-21-083-s003.xlsx-Sheet1-Unnamed_23
Genes (84): ACSBG2 ECHS1 MCEE GK CRAT GPD2 MMUT PRKAG2 ACOX2 PPA1 ACOT12 OXCT2 PRKACA LIPE ACSL1 ACADSB BDH2 FASN ACOT7 FABP1 GCDH PRKAB1 SLC27A6 ACOX1 ACAD9 ACSL5 PRKAA1 PRKAA2 ALDH2 ACSM3 ACSL6 ACAD11 CPT1B ACAA2 SLC27A1 PRKACB LPL ACADM ACAT1 ACSL3 ACADS ACSBG1 HADHA HMGCL PRKAG1 ACOT8 SLC27A4 FABP2 ACOX3 HMGCS1 ACAA1 FABP7 PRKAG3 PECR FABP4 EHHADH GK2 ACOT6 GPD1 PRKAB2 CROT ACSL4 ACOT1 ACADVL HMGCS2 ECI2 CPT2 ACADL ACAD10 ACAT2 FABP6 FABP3 SLC27A5 ACSM5 CPT1C DECR2 FABP5 BDH1 SLC27A3 ACOT9 ACSM4 CPT1A DECR1 SLC27A2

Column: cbm-21-083-s003.xlsx-Sheet1-Unnamed_24
Genes (84): NR1H3 SLC2A2 ACSL5 GCK SLC27A5 MAPK1 NR1H2 APOA1 CPT1A HNF4A SLC2A1 GSK3B IL1B FASN SERPINE1 PKLR IL6 SREBF2 NR1H4 PCK2 PTPN1 LPL ABCA1 XBP1 PPARG APOE TNF HMGCR FOXO1 APOB PPARGC1A IGF1 PPA1 CYP2E1 CD36 GK MAPK8 IFNG DGAT2 MLXIPL AKT1 FABP1 G6PC1 FAS NFKB1 ADIPOR1 SREBF1 FABP5 ACLY SCD ACOX1 APOC3 CEBPB FOXA2 PPARA MTOR PIK3CA CNBP CPT2 PIK3R1 ACADL INSR PRKAA1 PDK4 ADIPOR2 ACACA FABP3 G6PD STAT3 IL10 PNPLA3 CASP3 RXRA IRS1 ACSM3 LEPR LDLR ATP5F1C CYP7A1 SOCS3 RBP4 NDUFB6 IGFBP1 SLC2A4

Column: cbm-21-083-s003.xlsx-Sheet1-Unnamed_25
Genes (84): ITGA2 AKT3 CDC42 CAV3 ARHGAP5 RHOA DIAPH1 ITGA7 PAK4 ITGB1 ITGA5 ITGA2B TLN1 VAV1 AKT2 PRKCG BCAR1 PTK2 PAK3 ITGB6 SOS1 CAV2 SHC1 ITGA1 PARVB CTNNB1 PRKCA ITGA9 CAPN2 VAV2 RAC1 ITGA4 FYN CAV1 VCL ILK ITGA6 DST ROCK2 ITGB5 PXN SOS2 PIP5K1C RAPGEF1 FLNA RASGRF1 AKT1 ITGAV ITGA11 ACTN4 PAK1 ITGB4 ITGB2 PRKCB PARVA ITGA8 FLNB ITGAM PLEC HRAS RAP1A ITGB3 VASP ZYX PTEN CRKL DOCK1 ITGA3 TNS1 RAP1B ITGAL ROCK1 GSK3B PARVG PDPK1 ACTN2 PAK2 SRC ACTN1 ITGAX RAF1 CRK GRB2 RAC2

Column: cbm-21-083-s003.xlsx-Sheet1-Unnamed_26
Genes (82): GJB3 GJB2 LPAR1 ITPR1 GUCY1B1 TUBA1C PANX1 GJA1 GJB6 GJB4 CTNNB1 ADCY1 TJP1 GJA8 MAP2K1 GJB5 CAV1 PRKACA GUCY1A1 PRKCA TUBA4B GJC2 GJA4 TUBB4A PDGFRA MAP2K2 SRC EGFR GJB7 MAP2K5 HTR2A PRKG2 RAF1 GRM1 ADRB2 GNAI1 ADCY3 TUBB8 CSNK1D TUBB2A PLCB2 MAP3K2 PDGFRB TJP2 PLCB1 GJD2 PRKCG TUBB TUBA4A MAPK3 CDK1 MAPK1 GJA9 PANX3 PRKACG GRB2 PANX2 GUCY1A2 MAPK7 TUBA8 GJA3 HRAS PRKACB PRKCB TUBB1 TUBB3 TUBB4B GJC3 TJAP1 NRAS SOS2 TUBB2B ITPR2 PRKG1 TUBA3C TUBAL3 DBN1 ADCY2 SOS1 GJB1 KRAS GJA5

Column: cbm-21-083-s003.xlsx-Sheet1-Unnamed_27
Genes (84): SESN1 TSC22D3 IL6 AK2 ZNF281 GLUL FKBP5 SGK1 ADARB1 CREB3L4 ZHX3 XDH CEBPB ERRFI1 PER1 USP54 PDCD7 ANXA4 H6PD CEBPA GOT1 COL4A2 SPHK1 AMPD3 GDPD1 PLD1 CREB1 STAT5B ZFP36 STAT5A VDR MT2A NR3C1 HAS2 CCN2 HNRNPLL AFF1 TBL1XR1 SPSB1 PDGFRB SLC22A5 DDIT4 IL10 BMPER CYB561 DIRAS2 SNTA1 RHOB TNF CREB3 IL6R NFKBIA SLC10A6 DUSP1 ASPH GHRHR PER2 MT1E BCL6 EDN1 CALCR FOSL2 VLDLR KLF13 PIK3R1 EHD3 IL1RN KLF9 POU2F2 LOX AQP1 USP2 TNFAIP3 MERTK RHOJ PDP1 PLEKHF1 POU2F1 RGS2 ANGPTL4 RASA3 ARID5B SLC19A2 ATF4

Column: cbm-21-083-s003.xlsx-Sheet1-Unnamed_28
Genes (84): PHKA1 IDH3B SUCLA2 OGDH IDH2 PGM3 SDHB ACO2 TPI1 TALDO1 PHKG2 PDHB IDH1 PFKL UGP2 AGL ALDOC TKT ACO1 FBP2 PGLS MDH1 PRPS1L1 GYS2 G6PD PDK1 MDH2 FBP1 GALM PGK1 GYS1 PYGL GSK3A IDH3A CS SUCLG1 PGM1 ACLY RPE ENO2 SDHD ALDOB G6PC3 GSK3B RPIA GPI GCK PRPS2 PDHA1 PDPR SDHC G6PC1 BPGM DLD ALDOA IDH3G PDK3 FH PGK2 HK3 PCK1 PDK4 PDK2 PCK2 ENO1 PHKG1 GBE1 PRPS1 H6PD ENO3 SUCLG2 MDH1B RBKS PGM2 PDP2 SDHA DLAT HK2 DLST PKLR PGAM2 PHKB PC PYGM

Column: cbm-21-083-s003.xlsx-Sheet1-Unnamed_29
Genes (84): GALNT11 GALNT10 GLB1 MAN1A1 GALNT9 GALNT16 B4GALT3 C1GALT1C1 MAN2A1 GCNT3 MAN1C1 MAN1A2 NEU1 GANAB GCNT1 MAN2B1 AGA GALNT7 ST8SIA2 MGAT3 NAGPA MGAT1 B3GNT3 MGAT2 GALNT13 NEU3 NEU2 HEXA GALNT3 GALNT14 MANBA B3GNT2 A4GNT MAN2A2 ST8SIA3 ST3GAL1 C1GALT1 MGAT4B ST6GAL1 MGAT4C GNPTAB MOGS B4GALT2 GALNT6 UGGT2 MGAT5 MAN1B1 ST6GALNAC1 EDEM3 POMT1 GALNTL6 HEXB NEU4 FUCA2 POFUT1 PRKCSH ST8SIA6 B3GNT8 B4GALT5 B3GLCT POFUT4 ST3GAL2 FUT8 GALNTL5 ST8SIA4 GNPTG EDEM2 GALNT2 GALNT1 B3GNT4 POFUT2 OGT GALNT8 POMT2 MGAT5B EDEM1 GALNT12 GALNT4 FUCA1 MGAT4A GCNT4 B4GALT1 UGGT1 POMGNT1

Column: cbm-21-083-s003.xlsx-Sheet1-Unnamed_30
Genes (84): ADRB1 BCL2 GRM7 AGTR2 GRM5 EDN1 ADCY5 CDKN1A CCNE1 JUN LPAR1 TSHR MMP9 PIK3CG LPAR2 ELK1 CYP19A1 YWHAZ CCN2 AGT DUSP14 FOS VEGFA ELK4 RHO ARRB1 AGTRAP ICAM1 GRM1 S1PR2 CCL4 CASR PTGDR CRHR1 GCGR CCNE2 IL1R2 PRKCA JUNB GRM2 TNF CFLAR OPRD1 ARRB2 IL2 CCL2 DRD2 COL1A1 AKT1 DRD1 BCL2L1 PDPK1 CCND1 ADGRB1 CDKN1B CALCR EGR1 SOCS1 S1PR3 UCP1 GRM4 PTH1R OPRK1 AGTR1 IL1B LHCGR MAX CRHR2 SERPINE1 RGS2 ADORA2A FGF2 ADRB2 S1PR1 GNAQ CALCRL SCTR PTGS2 GALR2 NOS2 GNAS VCAM1 MYC IL1R1

Column: cbm-21-083-s003.xlsx-Sheet1-Unnamed_31
Genes (83): MAPK10 POTEF DIAPH2 TEAD3 DLG1 TEAD4 CCNE2 CRB1 DVL2 PPP2R2D YWHAQ FJX1 CASP3 LATS2 YWHAB TSHZ3 RASSF4 LATS1 FAT2 TAOK1 TSHZ2 MEIS1 YWHAZ TJP2 TEAD2 HMCN1 AMOT MOB1B ZDHHC18 YAP1 TEAD1 PRKCI RERE LLGL1 LPP DCHS1 WWC1 RASSF2 CCNE1 PPP2R1A NPHP4 WNT1 PARD3 MST1 AMOTL2 PALS1 MPDZ SAV1 AMOTL1 TAOK2 STK4 TP63 HIPK2 ACTG1 MOB1A PPP2CB SMAD1 TAOK3 DCHS2 CRB2 CRB3 WWTR1 WTIP AJUBA TSHZ1 PARD6G MYC CSNK1D GPC5 SCRIB STK3 PRKCZ LIMD1 NF2 PTPN14 LLGL2 YWHAE FAT1 TJP1 CSNK1E LIX1L FAT3 FAT4

Column: cbm-21-083-s003.xlsx-Sheet1-Unnamed_32
Genes (84): SOCS3 PHF21A IL1A IL3 MAPK14 TNFRSF10B MTOR CCL5 MAPK1 TGM2 CSF3R IFITM2 TYK2 TNFRSF1A IL11 CD4 CDKN1A MAP2K1 NRP1 TNF IL18 IL22 LIF IL6R MYC GLRX MAPK8 BAX TLR4 IL1B IL2 JAK2 PIAS3 CSF3 MAPK3 FAS SOCS1 JAK3 IL18R1 CCL4 HGF CXCL10 MET FASLG JUNB CXCL8 LIFR IL4 TNFRSF1B NFKB1 BCL2 IL5 EGFR STAT3 IL6 OSM TUBB2A IL6ST PIM1 CEBPD TNFSF10 CSF1 CCL2 IL21 CSF2 IL13 NFKBIA SRC NECTIN2 AKT1 IL23A IL17A RELA CCL3 PROS1 IL2RA CD40LG LTA IL10 IL15 CASP4 BCL3 IL1R1 CD40

Column: cbm-21-083-s003.xlsx-Sheet1-Unnamed_33
Genes (84): CD40LG CSF3 FASLG CEBPD IL3 IL18R1 IL18 CSF1 TNFRSF10B JAK3 MAP2K1 AKT1 MET IL17A IL2 JAK2 RELA TNFSF10 STAT3 PIM1 IL12A HGF SOCS3 CCL2 MAPK8 TNFRSF1B MAPK14 IL2RA MAPK3 TLR4 IL1A IL9 OSM CDC25A CSF2 NFKB1 IL23A CD40 EGFR IL6ST MTOR RAC1 LTA TNFRSF1A MAPK1 BAX IL10 IL7 IL11 IL6R CCL5 CXCR4 BCL2 IL6 IL5 SRC IL1R1 LIF SOCS1 CSF3R PIAS3 IL15 FAS CDKN1A TNF CCL3 CXCL12 MYC IL22 CXCL10 NFKBIA CCL4 CXCL8 TNFSF11 IL21 IKBKB CD80 IL13 IL1B OSMR CD4 LIFR IL4 TYK2

Column: cbm-21-083-s003.xlsx-Sheet1-Unnamed_34
Genes (82): JCHAIN TRIM10 MKI67 APOL4 LYZ VMP1 ARRDC3 SLC25A13 METAP2 FEZ1 SRXN1 GPR17 FBXO32 KCNQ1 NEU4 ATF3 ABCA1 APOL3 ABCG1 ACKR3 FN1 CTSE CHAC1 AK4 GPNMB ALDH8A1 CEBPB F2 GPR18 CRIM1 CCNG2 C9 KLF1 AHSG ID2 CCNB2 SLC7A11 CYP3A5 NR5A2 SNCA ADH1C CHLSN IFI6 TM6SF1 HSPA1B SERPINA3 GEMIN5 SPP1 FBXO38 VPREB1 ID1 ATP2B1 ANG CCR5 TLR4 APOA5 MYH3 IGSF6 HMGCS1 HSPA5 NQO1 ZDHHC14 APOF CDR2 TSPOAP1 SLC31A1 PSD3 GSTA3 THBS1 MT1F HPX PON1 KLF2 FABP1 LAT2 GYPA PAWR VLDLR HRG SNX25 ISG20 KLHL24

Column: cbm-21-083-s003.xlsx-Sheet1-Unnamed_35
Genes (84): CXCL2 MOK IKBKG CARD18 NLRP9 CCL5 FADD NLRP3 IRAK1 CASP1 NAIP BIRC2 MAPK13 IL18 P2RX7 NLRP4 XIAP TNFSF11 CFLAR CD40LG CCL7 HSP90B1 HSP90AB1 HSP90AA1 PYDC1 IL12A TXNIP TIRAP MYD88 NLRP6 TNFSF14 IL33 NLRC5 NOD1 NLRP5 NLRX1 MAPK1 NLRP1 NFKBIB NOD2 BCL2L1 NFKB1 PSTPIP1 TRAF6 PYCARD MAPK8 CXCL1 NLRC4 MAP3K7 CASP8 PEA15 IL6 IL1B BIRC3 MEFV IL12B BCL2 IRF2 PTGS2 AIM2 NLRP12 TAB2 MAPK3 CCL2 TAB1 TNF IKBKB IFNG CARD6 IRF1 MAPK12 MAPK9 TNFSF4 CASP5 PANX1 NFKBIA RIPK2 IFNB1 CHUK CIITA MAPK11 CTSB SUGT1 RELA

Column: cbm-21-083-s003.xlsx-Sheet1-Unnamed_36
Genes (84): CCL24 IL7 IL17F TNFSF11 CCL11 CCR8 IFNA2 IL21 CCL13 CXCL2 IL1B IL9R IL9 CXCL1 TNFRSF11B CXCL11 CCR2 IL5 CCL8 C5 CCL20 CX3CR1 IL3 TNFSF13 CX3CL1 VEGFA IL33 CCR6 CD40LG IL1RN CCL7 CCL22 CCL23 TNF IL1R1 CXCL3 CXCL12 CXCL9 IL16 LTB CCL26 CCL2 CXCR1 IL27 CXCL10 IL13 CXCL8 CCL16 IL10RA CCL3 IL10RB CSF1 CCL15 CCR4 BMP2 CCL4 CCR1 CXCL6 TNFSF4 AIMP1 IL15 TNFSF13B CCR3 TNFSF10 MIF CXCL13 FASLG CCR5 CSF3 IL5RA IL17C CXCL5 CSF2 NAMPT IL17A CCL5 OSM CXCR2 CCL17 IFNG LTA IL1A CCL1 SPP1
